Paper: PMC10203045
Source: Rummagene, which extracts columns of genes from supplementary tables. Genes are given as human symbols even where the study used another organism, and not in the table's order.

Column: mmc7.xlsx-Table_S6-Unnamed_6
Caption: kb to repeat loci from enhanced families and 168 downregulated genes from reduced families (**Table S6**)  Table S6. Candidate TE-loci with significant changes of ATAC-seq and active marks and their potentially regulated adjacent genes, related to Figure 4
Genes (426): TTC39B, ABTB2, GBP2, HOMER1, SLC37A1, CCL2, MEFV, SERPINA1, GNAQ, DNAJC15, GBP3, HES4, ELOVL3, ZNF267, NMB, LILRB2, PCMT1, P2RX4, SLC12A4, OAS1, BRCA2, AK2, CD101, KLRC4-KLRK1, ST3GAL5, CXCL10, ABHD17C, GDE1, BASP1, CPNE3, IRF2, OSBPL9, CSRNP1, GHRL, AP2A2, MTPN, FOXRED2, CLEC4E, JAK2, ADPRH, POPDC2, C17orf67, CD80, MX1, PDGFRL, IFI44L, TRIP6, SAMD9L, EPSTI1, ZBTB2, RIPK2, RNF144A, AIM2, KDM1B, STOML1, FSBP, FJX1, HK2, FURIN, POGLUT1, MS4A14, P2RX7, RITA1, CCL8, MAP2K3, SLC35H1, FMNL2, MRI1, ZNF358, DCK, SERPINB1, CYB561A3, PIGZ, WDFY1, FNIP2, HERC6, RUFY4, TUBGCP3, DZANK1, SAMD9, B4GALT5, GRB10, PTPRJ, CCNE2, PELO, VPS37C, STAMBPL1, CCNG2, CD200R1, NKAPL, HPS5, IFITM1, TPRKB, RAD54B, GALM, TRIM25, COX17, RNF114, COG8, PLAGL2, INTS8, CXCL11, GPD1L, KCTD14, FCHO2, CD14, IFT56, RAB8B, APOL1, IQCC, CALML4, SP140, STRIP2, ACSL4, IL15, DTX3L, SOX13, LAG3, SAT1, DTNB, GLT8D1, RNF19B, NR1H3, RILPL2, CALM3, ALDH1B1, CCDC28B, CD48, UFSP2, IL1RN, HEATR9, EXOC3L4, PIK3CD, CCR7, GMPR, CLN6, BLVRA, RNF141, TMEM217, NCF1, PCCB, PEX11G, KLRC4, ARID5A, TBL1XR1, IFIT1B, SNRNP35, ITGB6, MRPL44, GLYCTK, CCL13, TBK1, COA1, ZC3H12C, LYVE1, AGRN, APOO, OTUD1, IL4I1, ADAD2, TSPYL5, TOP1, KLF7, CTBP1, NUP62, KLRK1, UFSP1, GPBP1, FAM3C, ABRACL, GSTO1, SLC71A1, GSTO2, UBE2D3, PARP15, IDO1, ULK3, MBD2, SLC30A4-AS1, GIMAP5, TLR2, NEK4, LILRA3, TBC1D22B, CD58, CLEC6A, ZC3HAV1, PPM1M, FAM219B, OR52P1, PDE4B, GTF2H1, MANBAL, SH3TC1, ACOT9, B4GALT1, ANKRD33B, ZMYND15, RBP1, PML, ARL8B, CCDC71L, TMEM243, ZNF618, DRAM1, PSMA5, CD38, LILRA5, ADAM19, APOL4, SRP54, DUS2, S100Z, TK2, CHID1, ZSCAN2, PPOX, TTC39A, GBP1, ZCCHC24, PILRA, FCGR1A, EDEM1, ANPEP, HERC5, ZNF561, TRIM22, ATF5, BLOC1S3, IFIH1, COXFA4L3, SP110, C1QTNF1, PDHB, APOL2, ATG3, USP12, FPR3, SCAP, TPCN1, BCL2L14, CFLAR, GBP5, IFI44, RCN3, CCL7, BPGM, CARHSP1, SLAMF7, GSDME, MCOLN1, ZBTB24, COTL1, ST8SIA4, ZNF641, STMN1, ACHE, PSTPIP2, IGFBP7, GCH1, GPR34, MREG, SPIC, APOBEC3H, OAS2, RNF213, SLC15A4, UBTD2, NINJ1, GNPTAB, IFITM3, CDK14, ACP2, SPTLC2, TRAF2, LYRM1, ERP44, CNIH4, TXNRD3, ZAR1L, RANBP3L, MNS1, NRBF2, MMP14, MGST2, TNFRSF21, KCTD6, AKT1S1, FAM177A1, BLZF1, IFI6, ABI1, PLA1A, SMPD2, MB21D2, IFNGR2, PLXDC2, SMU1, SPECC1, WLS, COQ3, IL10RB, MS4A7, DIP2A, NDUFAF7, RSAD2, PCGF5, NOL8, PTCHD4, ANKRD22, CMTM7, ZNF331, TPMT, C8G, GSDMD, PARP9, TRANK1, SRD5A1, SRGAP2, ACOD1, STAT1, SLC22A5, IFITM10, WDR17, LYSMD2, RBMXL1, CSTB, C3orf38, COA5, USP15, SELENOP, DPEP3, GBP7, GMCL1, RAB9A, SQOR, ASRGL1, DNAJC9, GPR82, MRO, TMCO6, AGK, RILPL1, SCG3, GANAB, CYCS, BAZ1A, ISG15, ZNF200, GPNMB, LDAF1, EID2, GNG2, IFIT1, IL10RA, TRIM5, USP18, FCHSD2, SUV39H2, CD83, CEBPZOS, MPI, DOP1A, ADGRE1, TMPRSS13, ARMC9, PNO1, INSYN2B, IDO2, CLEC4D, MYO1G, BUB1B, RALB, TMEM138, IFITM2, KLF6, TMEM114, SNX10, SRC, SERPINB9, DEMA1, ORMDL2, CSTF3, STARD4, RIPOR2, ATXN7L1, CCL24, CCL5, DENND4C, TM6SF1, IFIT5, PLA2G4C, ZFHX3, RDX, DISP1, PLEKHF2, DPEP2, RNF144B, OGFR, MTMR12, YWHAQ, SCAMP2, FPR2, TANK, OAS3, APOL6, ARFGAP3, ATP6V1G1, EIF5, PNLDC1, CKLF, CDC42EP3, DRC10, LAMA3, COX7A2, RHOT1, NUB1, SINHCAF, TMEM39B, CHST13, SLC46A3, AGTPBP1, SLC7A7, CMPK2, SRGAP2C, ELMO2

Column: mmc7.xlsx-Table_S6-Unnamed_7
Genes (423): MBD2, TRIM5, PIK3CD, KLRK1, GPR34, JAK2, OSBPL9, IFI44L, COA5, COXFA4L3, ACOT9, SP140, ZBTB2, ZMYND15, NMB, SINHCAF, CD101, OAS2, CALM3, FAM177A1, CDK14, APOL4, ALDH1B1, ULK3, RAD54B, SLC71A1, FCHO2, CD83, ARL8B, PPM1M, RDX, CD80, IDO2, ABTB2, CCNG2, PPOX, FAM219B, CHID1, SCG3, ABHD17C, AGRN, CMPK2, SRGAP2C, CD14, ASRGL1, LYSMD2, APOL2, BPGM, KLF6, IL1RN, DNAJC9, LILRA5, TMPRSS13, TSPYL5, NINJ1, PCCB, PTPRJ, STAMBPL1, RCN3, ISG15, OR52P1, RBMXL1, BCL2L14, COQ3, DRAM1, SLC12A4, RNF213, ZCCHC24, ELMO2, PLEKHF2, SPIC, SLC22A5, CHST13, RUFY4, CLN6, CCR7, SRC, GRB10, TANK, TMEM243, TRANK1, BASP1, GIMAP5, CCL8, CSRNP1, CEBPZOS, NUP62, IFIT1B, SAMD9L, SNRNP35, ZC3H12C, DPEP2, PNO1, CALML4, B4GALT1, SLC37A1, COX17, SPECC1, TPCN1, PLXDC2, SERPINB1, CDC42EP3, AGTPBP1, HOMER1, FNIP2, IL15, ZBTB24, IFI44, SOX13, UFSP2, GSTO1, MEFV, CPNE3, APOO, PIGZ, GLT8D1, ZSCAN2, P2RX7, RNF141, KCTD14, ST8SIA4, CD200R1, ANKRD33B, SERPINA1, TRIP6, DCK, LILRB2, KLRC4, MRPL44, ARFGAP3, GSDMD, AGK, GMPR, MTPN, KDM1B, ZNF561, EXOC3L4, LOC124904411, GBP5, TBL1XR1, HERC6, PLA1A, USP15, ARID5A, IFITM3, CCL24, FAM3C, LINC02798, STARD4, IFNGR2, TMEM114, TMEM217, TK2, TRAF2, GBP7, ACP2, ORMDL2, TLR2, ANKRD22, BRCA2, GBP1, TMEM39B, CSTB, RAB9A, LYVE1, FSBP, FPR3, GBP3, RALB, OGFR, RILPL1, SLC35H1, TTC39B, ZAR1L, BLOC1S3, COG8, IFITM10, IL10RA, OAS1, ATP6V1G1, ZNF331, ZNF358, CSTF3, MANBAL, GDE1, PCGF5, GNPTAB, SH3TC1, CKLF, CNIH4, CCL2, ERP44, GPR82, LAG3, ATXN7L1, SAMD9, SNX10, IQCC, CCL7, PDGFRL, PML, ZNF641, MGST2, GPD1L, LDAF1, TRIM25, WDFY1, MS4A7, ANPEP, SQOR, WLS, MRI1, PTCHD4, ARMC9, RNF144A, COA1, RHOT1, CLEC4D, CCNE2, CD38, C8G, ZC3HAV1, ZNF200, BUB1B, GHRL, BAZ1A, PCMT1, NR1H3, CLEC4E, MREG, ABI1, SMU1, DTNB, AK2, ADAM19, TTC39A, DIP2A, CFLAR, NDUFAF7, ZFHX3, STAT1, DISP1, DUS2, DTX3L, IFNAR2-IL10RB, PARP15, GLYCTK, GALM, UFSP1, ATG3, IRF2, IFIT1, PLA2G4C, CD48, RIPK2, PDE4B, CMTM7, GBP2, POGLUT1, ADPRH, RILPL2, BLZF1, SCAP, B4GALT5, HK2, DEMA1, TMEM138, SERPINB9, UBE2D3, TOP1, ACOD1, GCH1, ATF5, EID2, GPBP1, ADGRE1, PSMA5, IDO1, PDHB, AKT1S1, IL10RB, IGFBP7, TRIM22, FURIN, HERC5, OTUD1, ELOVL3, GANAB, SCAMP2, IFIH1, FPR2, LYRM1, DRC10, SLAMF7, GSTO2, SAT1, C17orf67, PLAGL2, TPMT, NOL8, GTF2H1, TBK1, BLVRA, SELENOP, EDEM1, STMN1, RANBP3L, S100Z, SRD5A1, EPSTI1, APOL1, RBP1, INTS8, TUBGCP3, EIF5, ADAD2, MX1, STRIP2, UBTD2, MTMR12, GPNMB, DENND4C, RNF144B, NKAPL, ITGB6, MYO1G, GMCL1, TMCO6, ZNF267, MNS1, CCDC71L, CCL13, CTBP1, IFITM1, SMPD2, PNLDC1, NEK4, CYCS, DNAJC15, FCGR1A, TNFRSF21, MMP14, RIPOR2, MRO, VPS37C, USP18, NRBF2, GNAQ, HES4, CLEC6A, SLC46A3, PSTPIP2, RITA1, CARHSP1, P2RX4, AP2A2, ACSL4, TM6SF1, SPTLC2, CCDC28B, ABRACL, IFITM2, SLC7A7, ACHE, MB21D2, DOP1A, LAMA3, SP110, GSDME, SUV39H2, FOXRED2, IL4I1, RNF114, RSAD2, IFIT5, NUB1, IFI6, CD58, HPS5, MCOLN1, MAP2K3, SLC15A4, OAS3, INSYN2B, PELO, SRP54, FCHSD2, GNG2, RNF19B, COX7A2, COTL1, C3orf38, KLF7, APOL6, FMNL2, ST3GAL5, IFT56, APOBEC3H, DPEP3, MPI, C17orf114, PEX11G, DZANK1, ZNF618, PARP9, USP12, CXCL10, C1QTNF1, YWHAQ, AIM2, KCTD6, TBC1D22B, TPRKB, POPDC2, FJX1, STOML1, NCF1, RAB8B, MS4A14, CYB561A3, WDR17, CXCL11, PILRA

Column: mmc8.xlsx-Table_S7-Unnamed_1
Caption: KAP1 and multiple ZNF TFs40 were enriched in some high variable families (Figure S7A; **Table S7**)  Table S7. KRAB-ZNFs that are associated with the variable immune response to IAV infection, related to Figure 6KRAB-ZNFs were obtained from Imbeault et al.40 It included the KRAB-ZNF differential expression changes, correlation with TE accessibility post-infection, correlation of their basal expression with viral load, enrichment of binding sites and motifs in high variable families. Correlation analysis was performed using the linear regression model
Genes (388): ZNF722, ZNF19, ZNF124, ZNF320, ZNF404, ZNF331, ZNF234, ZNF883, ZNF669, ZNF705A, ZNF716, ZNF786, ZNF441, ZNF614, ZNF212, LOC122539214, ZFP90, ZNF625, ZNF649, ZNF681, ZNF547, ZNF749, ZNF732, ZNF721, ZNF587B, ZNF215, ZNF442, ZNF550, ZNF226, ZNF84, ZFP69B, ZNF337, ZNF300, ZNF577, ZNF680, ZNF619, ZNF557, ZNF175, ZNF624, ZNF486, ZNF202, ZNF230, ZNF114, ZNF675, ZNF354A, ZFP57, ZNF555, ZNF225, ZNF263, ZSCAN22, ZNF620, ZNF484, ZNF528, ZNF597, ZNF776, ZNF662, ZNF665, ZNF506, ZNF200, ZFP1, ZNF880, ZNF317, ZNF316, ZNF777, ZNF229, ZNF605, ZNF133, ZNF678, ZNF394, ZKSCAN7, ZNF736, ZNF302, ZNF655, ZNF519, ZNF136, ZNF34, ZNF177, ZNF773, ZNF793, ZNF790, ZNF347, ZNF81, ZNF85, ZNF425, ZNF184, ZNF764, ZNF182, ZNF490, ZNF558, ZNF92, ZNF214, ZNF44, ZNF41, ZNF460, ZNF613, ZNF99, ZKSCAN5, ZNF267, ZNF283, ZNF132, ZNF723, ZSCAN25, ZNF169, RBAK, ZNF556, ZNF468, ZNF221, ZNF607, ZNF10, ZFP92, ZNF18, ZNF699, ZNF43, ZNF510, ZNF582, ZNF565, ZNF705D, ZNF768, ZNF497, ZNF747, ZNF333, ZNF23, ZNF12, ZNF45, ZNF415, ZNF585A, ZNF701, ZNF529, ZNF782, ZNF443, ZNF75D, ZNF563, ZNF66, ZNF611, ZNF584, ZNF93, ZNF80, ZNF496, ZNF417, ZNF879, ZNF211, ZNF334, ZNF500, ZNF808, ZNF585B, ZNF304, ZFP2, ZNF79, ZNF492, ZNF530, ZNF345, ZNF841, ZNF583, ZNF658, ZNF616, ZNF14, ZNF140, ZNF485, ZNF429, ZNF850, ZNF74, ZNF600, ZFP28, ZNF813, ZNF17, ZNF765, ZNF562, ZSCAN21, ZNF418, ZNF837, ZNF16, ZNF275, ZNF266, ZNF567, ZNF621, ZNF845, ZNF791, ZSCAN29, ZNF554, ZNF717, ZNF684, ZNF205, ZNF559, ZSCAN4, ZNF227, ZNF324, ZNF431, ZNF282, ZNF233, ZNF100, ZNF707, ZNF181, ZNF718, ZNF892, ZNF461, ZNF785, ZNF35, ZNF250, ZNF626, ZNF700, ZNF77, ZNF134, ZNF155, ZNF286A, ZNF814, ZNF852, ZNF235, ZNF571, ZNF551, ZNF2, ZNF667, ZNF287, ZNF180, ZNF479, ZNF660, ZNF248, ZNF729, ZNF561, ZNF737, ZNF730, ZNF548, ZNF483, ZNF416, ZNF251, ZFP14, ZNF354B, ZIM3, ZNF570, ZNF154, ZNF433, ZKSCAN2, ZNF844, ZNF560, ZNF69, ZNF157, ZNF135, PRDM9, ZNF141, ZSCAN16, ZNF546, ZNF599, ZIK1, ZNF398, ZNF780A, ZNF606, ZNF595, ZNF671, KRABD5, ZNF268, ZNF689, ZNF420, ZNF222, ZNF805, ZNF213, ZKSCAN3, ZIM2, ZNF432, ZNF543, ZNF436, ZNF493, ZNF746, ZFP37, ZNF569, ZFP69, ZNF735, ZNF772, ZNF705G, ZNF823, ZNF160, ZNF674, ZNF33B, ZNF470, ZNF260, ZNF789, ZNF724, ZNF878, ZNF350, ZNF254, ZNF419, ZNF37A, ZNF491, ZNF587, ZNF189, ZNF544, ZNF454, KRABD4, ZFP30, ZNF197, ZKSCAN4, ZNF383, ZNF57, ZNF382, ZNF473, ZNF627, ZNF705B, ZNF487, ZNF480, ZNF596, ZNF891, ZNF257, ZNF573, ZNF121, ZNF610, ZNF101, ZNF792, ZNF540, ZNF679, ZNF783, ZNF534, ZNF860, ZNF445, ZNF324B, ZKSCAN1, ZNF566, ZNF568, ZNF91, ZNF239, ZNF829, ZNF517, ZNF525, ZNF578, ZNF75A, ZNF98, ZNF3, ZNF112, ZNF354C, ZNF846, ZNF780B, ZNF90, ZFP82, ZNF708, ZNF440, ZNF28, ZNF549, ZNF713, ZNF208, ZNF430, ZNF589, ZNF727, ZNF71, ZNF695, ZNF836, ZNF439, ZNF285, ZNF253, ZNF264, ZNF778, ZNF343, ZNF195, ZNF641, ZNF799, ZNF670, ZNF726, ZSCAN32, ZNF552, ZNF630, ZNF763, ZNF107, ZNF274, ZNF30, ZNF138, ZKSCAN8, ZNF273, ZNF25, ZNF586, ZNF761, ZNF311, ZNF426, ZNF446, ZNF615, ZNF223, ZNF527, ZNF26, ZNF875, ZNF256, ZNF766, ZNF7, ZNF224, ZNF714, ZNF816, ZNF471, ZNF33A, ZNF676, ZNF514, ZNF677, ZNF728, ZNF83, ZNF682
